Paper: PMC6231036
Source: Rummagene, which extracts columns of genes from supplementary tables. Genes are given as human symbols even where the study used another organism, and not in the table's order.

Column: mmc2.xlsx-DIB2_01_SuperSILAC_Proteome-Unnamed_2
Caption: Supplementary material
Genes (637): DHX9, ACTR2, TXNDC12, NPM1, PHB1, AURKB, PSMA5, FASN, PSMD1, CDK1, RUVBL2, SLC16A1, HNRNPDL, TUBB, PRDX2, SGTA, ARHGDIA, HMGB3, HSP90B1, ACP1, LARS1, PEBP1, HP1BP3, HDLBP, MAP1B, HMGA1, EEF1G, CSE1L, GATAD2B, CAD, ANP32B, AK2, RPS12, TOR1AIP1, NUMA1, MCM6, UBTF, CRMP1, RPS6, SLC1A5, HNRNPA3, RBM12, SRRM2, RPL11, EIF3A, PSMA6, TPM3, PDS5B, OLA1, CKAP4, RPS14, GLO1, GFM1, UQCRC1, PPIA, ATP5F1A, HSPB1, CALU, CBX5, GLOD4, RPL10, HCFC1, YWHAQ, VAT1, SDC1, SKIC8, YWHAZ, EEF1D, PFDN6, ACTN1, UBAP2L, RPL9, RBM39, NUDC, RARS1, FLNC, TOP1, ATP13A1, PARP1, HYOU1, HNRNPA0, SUMO1, PTBP1, RPS3A, PRPF19, DNAJB11, NOP56, PPIB, SCP2, AP1B1, RPS13, STIP1, DLAT, FERMT2, PSIP1, SMARCA5, HNRNPD, NONO, SEPTIN9, SERPINB6, STMN1, CTSD, BAX, PUF60, NUP35, DDX18, SEPTIN11, U2AF2, EEF2, IQGAP1, GDI1, TPT1, SLC3A2, HSPA1A, HSPA5, PSMD12, SNRPA1, HMGB2, HSPA9, PA2G4, HADHA, PCBP2, GPI, TOP2B, FUBP1, PPP1R14B, CTNNA1, DYNC1LI1, CHAMP1, DNAJA1, COPS3, NAP1L4, SMC1A, RSL1D1, RCC1, XRCC6, ERP29, IARS1, RNPS1, MACROH2A1, PDIA4, EIF4A1, PRRC2C, SLC25A6, ACTN4, ETFB, MYH9, MDH2, KPNA2, COPA, H4C1, RAB5C, SMC3, DDX1, NPEPPS, GSTK1, RPL21, YWHAG, POLR2H, RPS3, RPA1, TRIM28, RTCB, RTN4, RACK1, COPS2, IGF2BP3, HDGFL2, GLRX3, ANP32E, TRAP1, DDB1, CHCHD3, KHSRP, CALR, CAP1, FTSJ3, RRM1, HSPE1, RPS19, TXNDC5, NME1, SART1, NUCLEOLIN, HARS1, MAP4, ADNP, EIF5B, COX4I1, CCT3, NUP214, DHX15, LMNB2, SSB, RPL4, PRDX6, TUFM, CCT5, SLC25A5, UBA1, ANXA5, RPL7A, COPS4, PSMA1, HUWE1, PKM, SCAMP3, PPM1G, SF3A1, RBM4, NOP2, ILF3, AARS1, PSMC6, SCAMP1, SLC25A13, EIF4E, CANX, PTMA, RBM14, SCFD1, FKBP10, PFN1, RPS4X, GANAB, ATP2A2, HNRNPA2B1, HNRNPL, NDUFS1, EEF1B2, CSTF2, FUBP3, UBA2, NAP1L1, NASP, NUDT5, ZRANB2, KPNB1, PDIA3, RAB7A, ANXA6, TAF15, TCOF1, SEPTIN7, PDIA6, YWHAH, INA, KTN1, EIF4G1, CCT4, RAB14, NUP98, RPS9, TFRC, STRAP, HM13, EIF4H, PSMC3, PSMD4, TMSB10, HSPA4, KPNA4, BUB3, ATP5F1B, GTF2I, SNRPA, BANF1, CDC5L, SRSF3, PFDN2, ETF1, RPL24, GSTO1, PPM1E, LYAR, PABPN1, RPL23A, CSDE1, COQ6, GAPDH, EIF6, UCHL1, H1-2, NSFL1C, HNRNPM, CCT6A, XRCC5, DPYSL3, HSD17B4, MCM2, SEPTIN5, ATP5PB, PPP2R1A, KRT9, PRMT1, GDI2, CHD4, PCBP1, EIF2A, SNU13, SYNCRIP, SYNE2, CEP170, MAGED2, U2SURP, PDHB, FAM162A, OTUB1, CDH2, PPA1, QDPR, PRKCSH, NENF, OAT, SEC63, SRSF1, LAMTOR5, EPRS1, TPR, ATP1A1, GNAO1, ESYT1, VDAC2, RPL7, RPL5, HK1, AHCY, STOML2, NOP58, LDHA, NUP205, DEK, PEPD, PDCD11, RPS2, SMARCC1, NUP107, RPLP2, TRMT10C, PLIN3, DIRAS1, DDX5, PGK1, PLOD3, NAXE, PSMD3, UTP6, ARPC2, SON, SUB1, P4HB, CKAP5, SKP1, RPL8, PSMD6, SUPT16H, RAN, LMNB1, SF3B3, CCT8, IMMT, RPN1, FEN1, LRRC59, TCP1, PSME3, HSPD1, ETFA, SPTBN1, H1-5, DDX46, PSMD11, NUP62, HADHB, RPS25, LRPPRC, RANBP3, SPTAN1, BAZ1B, ATIC, PSME1, ARID1A, RPS8, SND1, MSH2, SF3B1, PAK2, PTRH2, NNT, CELF1, PHGDH, PLAA, PCNA, IARS2, APEX1, ACLY, RPL17, ABCB1, RPL12, RRP12, H1-4, PSMC4, DPP3, IMPDH2, RPL18, ANP32A, MACROH2A2, FH, ALDOA, TALDO1, KYAT3, SPAG9, SAFB, EFTUD2, LMNA, ACTG1, LSM2, KIF5B, THOC2, ARCN1, DNM1L, HSPA8, PRDX5, VDAC1, ZC3H18, MTCH2, SF3A3, SEPTIN6, VARS1, YWHAB, DYNC1H1, SLTM, SFXN1, HSPH1, IDH2, PGAM1, LETM1, CFL1, MCM4, LGALS1, CNTN1, RPS21, EIF2S2, HSP90AA1, ATP6V1B2, AIFM1, RUVBL1, CBX3, SF3B2, ALCAM, CBR1, UQCRC2, EIF4A3, PGRMC1, POP1, MYEF2, POGZ, RBBP4, CNN3, ALDH2, NUP93, CCT7, MARCKS, TLN1, RPN2, MYO1B, HNRNPH2, MTHFD1, DCTN2, DDX21, FLNB, FABP5, RRBP1, MYBBP1A, SRPRB, FLNA, DYNLT1, CAPZA1, AP1M1, CKB, VAPB, LRRC47, SMARCC2, MRPS27, DBH, DDC, PYCR1, POLDIP3, BASP1, P4HA1, ATP5MK, PRPF8, PRDX1, LONP1, WARS1, EIF3G, GCN1, NARS1, UGGT1, TPD52, PRKDC, PSMC2, AGPS, EWSR1, NDUFA7, SNRPD2, TMPO, ILF2, HNRNPU, RPL10A, FUS, HDGF, LTA4H, NSF, VGF, MDH1, CCT2, ALDH18A1, VDAC3, CAPRIN1, HSD17B10, DDX17, GDAP1, COPB1, NRCAM, BAG6, RPS16, ACAA2, CDC37, HSD17B12, PLEC, C1QBP, FKBP4, SLC25A3, ATP5PO, MATR3, PDS5A, RBM28, HNRNPH3, HNRNPF, CAND1, RANBP2, RPL3, PFDN5, RAB1A, TKT, PRDX3, PAFAH1B1, TIMM44, CS, TPI1, RNH1, RBM17, LUC7L2, EIF3F, XPO1, NACA, VCL, LDHB, NES, TUBB4B, STXBP1, KARS1, USP5, CNP, EIF4G2, G3BP1, MKI67, EMD, THOC1, MYH10, RAB2A, USO1, RPL6, KRAS, TAGLN2, UBQLN1, GNAS, RTL1, GOT2, SNRPD1, PAICS, SERPINH1, GSTP1, SNRNP200, TUBB3, ACOT7, PLD3, HNRNPH1, PARK7, TPD52L2, HNRNPK, ALDH7A1, ALYREF, CLTC, KHDRBS1, GLUD1, MCM3, CHGA, SSBP1, RBP1, NCLN, IPO5, PHB2, YWHAE, ENO1, PGM1, SRRT, RPS18, RALY, ACAT1, POLR2A, CLIC4, SLC25A10, GMPS, CALD1, VIM, FSCN1, RPL13A, KIF21A, PSMC5, EML4, ATP5PD, YARS1, API5, MTDH, VCP, DBN1, HNRNPAB, CCAR2, RANGAP1, HSP90AB1, AKAP8, SSRP1, ACTBL2, SFPQ, DPYSL2

Column: mmc2.xlsx-DIB2_01_SuperSILAC_Proteome-Unnamed_3
Caption: Supplementary material
Genes (678): LARS1, CCT7, TUBB2B, SEPTIN7, HNRNPA1, RRM1, RPLP2, LDHA, HNRNPL, DYNC1LI1, RPS6, TMPO, RUVBL2, DLAT, CDK1, CELF1, RPS3, EEF2, EIF6, TUBB3, PPIA, PSMD11, ACP1, YWHAQ, SCFD1, NUCLEOLIN, BOLA2, XRCC5, PLD3, RBBP4, ACTG1, DBN1, CLTC, AP1B1, SAFB, RPS4X, CKB, SPAG9, TCP1, TPD52L2, PGAM1, CEP170, ARCN1, RBM28, CALD1, EEF1D, FTSJ3, SERPINB6, EIF3A, RPS8, GLO1, CBR1, TCOF1, CCT6A, RAN, ATP6V1B2, VCP, SRSF3, NUMA1, ATP13A1, UQCRC2, AHCY, TUBB, PTMA, NCLN, RANBP2, KYAT3, KRAS, ZC3H18, PSMC2, FLNB, GCN1, POLR2A, HMGB2, DPYSL3, MDH1, XPO1, BAG6, IDH2, U2AF1, SCAMP3, PUF60, PRPF8, PLEC, NSF, EML4, EIF4G1, EMD, PRDX3, PSME1, NOMO2, CHD4, SMC3, H2AX, DDC, ST13, NDUFS1, DNAJA1, GLUD1, RALY, STIP1, ANP32E, TIMM44, NPEPPS, PRKCSH, MCM6, COPS4, PSMD1, SRPRB, CKAP5, MYH9, DDB1, RPS2, FH, SUB1, ANP32A, CBX5, CAPRIN1, VIM, FUS, SLC1A5, INA, RPS25, CCT8, UBC, KARS1, DDX1, UBA2, HSP90AA1, SLC25A5, PDIA6, FKBP4, SRSF2, NUDT5, DDX39B, GTF2I, PRRC2C, HNRNPAB, CALR, HMGB1, SKP1, ACTA2, STMN1, ANXA5, AARS1, IMMT, AK2, HNRNPF, SMARCA5, RPN2, UGGT1, OAT, SYNCRIP, RPL7, RPS9, PEPD, PSME3, PAFAH1B1, IARS1, LAMTOR5, SON, LDHB, PPP1R14B, PRDX1, ETFA, FERMT2, HNRNPA2B1, ATP2A2, MTHFD1, CNN3, RBM14, ATP5PB, PARK7, RPA1, SCP2, RANBP3, PSMA1, RPL4, PSIP1, FLNA, CHCHD3, POP1, GATAD2B, TKT, YWHAG, CAPZA1, SND1, PDCD11, PRMT1, GLRX3, VCL, YARS1, PSMD12, SPTAN1, RPL8, UTP6, RPLP0, TLN1, RAB5C, SRSF1, VDAC1, PAICS, SCAMP1, STXBP1, ATP5F1B, PKM, COPB1, RRP12, RPL17, THOC1, RPS12, RPL3, IQGAP1, SFPQ, PSMD6, LRRC59, STOML2, EIF4A3, HCFC1, ACTN1, ILF2, CHGA, NOP2, ATIC, HNRNPC, TPR, RAB14, SSB, MSH2, NNT, CAND1, GDI2, ADNP, HDLBP, SLC16A1, ELAVL4, EIF5B, RTN4, CS, RBP1, HNRNPH3, GOT2, IPO5, GSTK1, DIRAS1, UBA1, SEPTIN6, NUP35, DDX18, HNRNPA0, HSD17B10, HNRNPH1, EIF4E, FABP5, ATP5PD, MTCH2, PHB2, BANF1, DDX5, DDX3X, H2BC18, CKMT1A, PSMD4, SF3B1, UBE2N, RNH1, PTBP1, GMPS, VAPB, RPSA, PSMA5, PPA1, ATP1A1, EIF4H, ANP32B, KTN1, FSCN1, HADHB, SF3B3, P4HB, PTRH2, HSD17B4, WARS1, PDS5B, COQ6, ACLY, ALDH18A1, TOP1, HSPA9, LYAR, VDAC2, ATP5F1A, NARS1, NUP62, PSMC5, PSMC4, SNRPA1, BAX, SSRP1, HUWE1, TALDO1, AIFM1, USP5, SF3A1, SLC25A13, EIF3CL, SNRNP200, LMNB1, SKIC8, POGZ, DDX46, HARS1, GSTP1, CNP, XRCC6, CKAP4, FUBP1, PLOD3, SUMO1, ALDH7A1, SEPTIN9, RPL18, HNRNPUL2, HMGA1, CAD, PCBP2, MAP1B, ABCB1, AURKB, TOP2B, NRCAM, CDC37, PSMA6, MCM4, SMARCC2, ACAA2, PDS5A, NOP58, PHGDH, GNAO1, NAXE, DHX15, TMSB10, MDH2, COPA, C1QBP, DYNLT1, PARP1, KRT9, SLTM, HP1BP3, PPP2R1A, ARPC2, SPTBN1, TUFM, DDX21, SART1, PRKDC, EEF1G, RAB1A, PPM1G, MYO1B, TPT1, HNRNPK, EIF4G2, PGM1, CCT2, CALU, VARS1, GFM1, G3BP1, ACTBL2, SMC1A, H1-5, RBM17, P4HA1, CALM2, FKBP10, H1-4, RPL7A, ARID1A, KPNA4, USO1, RPL5, RTCB, IGF2BP3, HDGF, SNRPA, TOR1AIP1, U2AF2, SEPTIN5, RNPS1, ALYREF, RPL12, RPL24, RPL13A, PPM1E, SUPT16H, RPS16, KHSRP, PLAA, RAB7A, AKAP8, LRRC47, DCTN2, GDAP1, CSDE1, CBX3, TAF15, HDGFL2, RPS3A, NONO, DHX9, PRDX6, HNRNPU, NUDC, GNAS, RCC1, PRDX2, ACTN4, ANXA6, VAT1, HNRNPD, TPD52, UBTF, SRRT, ANXA2, LSM2, NUP205, SEPTIN11, MACROH2A2, LTA4H, LMNB2, SLC25A10, CSE1L, EIF1, DNM1L, NOP56, COPS2, H1-2, TBCB, DPP3, SNRPD1, RPS14, QDPR, FLNC, GDI1, POLDIP3, PFDN6, NASP, NES, CLIC4, SSBP1, FAM162A, U2SURP, ACOT7, HNRNPH2, DPYSL2, H2AC4, VDAC3, CRMP1, LONP1, SRRM2, KPNA2, HSPD1, RPL11, RPL10, PFDN5, PLIN3, PCNA, OTUB1, BASP1, RPL9, LMNA, RRBP1, RPL10A, TRIM28, SMARCC1, HSD17B12, SNU13, AP1M1, PDHB, CCT5, HSPA4, CAP1, PSMC6, RPL6, NPM1, PFN1, RTL1, MYEF2, SF3B2, DYNC1H1, NUP93, MRPS27, MYBBP1A, HSPH1, RPS17, SDC1, RANGAP1, HNRNPDL, SERPINH1, DDX17, H4C1, LGALS1, FUBP3, SNRPD2, SYNE2, STRAP, OLA1, MCM3, EEF1B2, COX4I1, NSFL1C, EIF2S2, GANAB, RBM12, HNRNPM, ESYT1, NAP1L4, TPM3, TRAP1, HDAC2, SGTA, PABPC1, PEBP1, SLC3A2, YWHAH, PABPN1, KIF5B, ETFB, NUP107, YWHAB, KHDRBS1, FEN1, PCBP1, NDUFA7, CTSD, RPS13, HSPA5, YBX1, NUP98, MACROH2A1, TAGLN2, RACK1, MYH10, PGK1, LUC7L2, NUP214, PSMD3, PSMC3, RAB11A, DEK, NENF, DARS1, RUVBL1, CHAMP1, MKI67, NME1, PFDN2, EEF1A1, GSTO1, SFXN1, MAP4, SLC25A6, ZRANB2, TFRC, IARS2, API5, PYCR1, RPL23A, MARCKS, UCHL1, DBH, NACA, KIF21A, CCT3, COPS3, YWHAZ, RAB2A, HMGB3, ACTR2, FASN, ILF3, UBQLN1, CFL1, HSPE1, ALDOA, HM13, MTDH, PRPF19, HK1, ENO2, RPS18, GLOD4, ETF1, TXNDC5, UBAP2L, GPI, UQCRC1, PRDX5, EPRS1, YWHAE, HNRNPR, HSPA1A, ATP5MK, APEX1, RPL21, SEC63, GAPDH, RARS1, HYOU1, PA2G4, CSTF2, HSP90AB1, EIF3G, ERP29, EIF2S3, LETM1, RPS19, BUB3, RPS21, MATR3, HSPA8, HNRNPA3, KPNB1, EIF2A, ARHGDIA, THOC2, TPI1, POLR2H, ALCAM, TUBB4B, PDIA3, AGPS, SLC25A3, RBM39, RSL1D1, HSP90B1, CDH2, EFTUD2, HSPB1, ACAT1, BAZ1B, MCM2, PAK2, SF3A3, RAB6B, IMPDH2, CCT4, PPIB, ATP5PO, LRPPRC, TXNDC12, VGF, CDC5L, EIF4A1, EWSR1, RBM4, MAGED2, TRMT10C, SARNP, RPN1, NAP1L1, DNAJB11, ALDH2, CTNNA1, CANX, ENO1, PHB1, CCAR2, ARF3, CNTN1, HADHA, UBE2V2, PGRMC1, PDIA4, EIF3F
